Paper: PMC12041266 (part 6 of 14)
Source: Rummagene, which extracts columns of genes from supplementary tables. Genes are given as human symbols even where the study used another organism, and not in the table's order.

Column: 41467_2025_59427_MOESM4_ESM.xlsx-GOBP_KOvWT-Unnamed_81
Genes (88): CITED2, SREBF2, TRAF3, TTC3, CDK6, STAT3, ALMS1, MCC, ZNF66, USP20, DNM2, C1QTNF1, NF2, CSNK1A1, TEAD2, KIF26A, CDC5L, KLHL22, ERCC2, MRPS21, HLA-DRB1, EIF2S1, INCENP, TLR6, SPIRE2, PRR5L, MKRN2, WNK2, GBX1, FGF18, ARID1A, SMAD7, LARP7, PLXNA3, MAP3K12, TGFB1I1, CCZ1, DAB2IP, M6PR, ITM2C, DLG4, FBXO31, DIAPH3, ARHGAP1, SF3B5, TBC1D17, SUMO1, LSM5, ATP2A2, PLCB1, GRK2, NLGN2, TNFAIP1, SEMA4B, PACSIN1, MDGA1, NXT2, WDR24, BRD7, MSN, AP4M1, BST2, ZBTB16, ZNF664, HSPD1, ANO6, NCOA3, BBIP1, DENND10, PKD2, AP3S1, DOP1B, GPRC5B, BDNF, EXT2, TEAD1, TADA3, BAZ1A, TRIM38, IGF2, HNRNPH3, HEY1, VGLL4, CD47, CCDC120, SRC, EFR3B, PRMT6

Column: 41467_2025_59427_MOESM4_ESM.xlsx-GOBP_KOvWT-Unnamed_82
Genes (87): MAP3K14, ACER2, RFC5, VGLL4, PPARGC1B, SEMA3A, MRPL47, WAS, XPO5, FSTL3, TPBGL, RAB5IF, TOP1MT, MAGOHB, ZNF248, TLR6, COPS8, MICAL2, CDK5R2, ZFAND2A, CBY1, NOVA2, MRPL35, RPS28, EMP3, MORC2, NFE2L3, CAMSAP3, SMARCA5, TET1, BAZ1B, CPLANE2, RAB13, KANK2, TRIM4, SPIRE1, MAD2L2, HIP1R, CDK14, PPM1B, PLXNA3, TMED2, BFAR, TAOK2, ZNF496, SF3B5, SNX10, STYXL1, UPF3A, ZC3H15, TEAD2, UBE2N, ARID1B, ZBTB16, SMOC1, EXOC4, MYO5A, HBP1, REEP5, MAGEF1, SPDYA, BACE1, MKRN2, DHFR, SIAH1, VAPB, RAB11A, TRIM9, LGI1, RAC1, SMURF1, ARHGAP27, HSPB1, CCT6A, LAMA1, TRAF5, PTPA, PLAGL1, PKD1, GRK5, SEMA4C, ARHGEF5, SF3B2, CWC15, PICK1, TTN, CAV1

Column: 41467_2025_59427_MOESM4_ESM.xlsx-GOBP_KOvWT-Unnamed_83
Genes (88): CIC, SEMA4C, UPF1, FANCE, NTNG2, BOK, ITCH, AP2A1, POLA1, PAX2, PDCL3, TRAF7, RAB10, VEGFC, FAM20C, SOD1, ZNF598, S100A10, POLL, PIR, MMP2, GSDME, SMG5, DDR2, NF2, UBA1, CDK16, SETD4, SF3B3, VGLL4, CSPG4, ARHGAP27, ZNF350, NCOA1, LAMB1, UBE2O, ATP6V1B2, PLXNB3, RPS27, PTPN23, LSM5, UBA2, HYOU1, TRAF4, EEF2, KIF13B, IRAK1, KIF4A, RAB27B, NKAP, GBX1, BICC1, TRIM32, SRC, TP53I13, NFE2L3, RELA, SEMA3G, SIAH1, PHF8, SF3B2, TRIM2, RHBDD1, OTUD7A, PLXNB1, MX1, ARID1A, ARHGEF10L, LSM3, MAP4K4, EPRS1, PPP2CA, PDE2A, USH1C, TMED1, FASTK, ZNF146, PLEKHM2, BPTF, NFATC1, TFPT, OCIAD1, ZNF469, FHDC1, IGSF10, WDR35, RPS3A, COBL

Column: 41467_2025_59427_MOESM4_ESM.xlsx-GOBP_KOvWT-Unnamed_84
Genes (81): SHH, PIGS, SAMD1, SRPK2, SGK3, CALM1, B4GAT1, PTPRK, PTRH2, RNMT, STUB1, DAB2IP, TNFRSF10B, PIK3C3, TMEM198, CNOT1, NEDD9, ZNF124, CCT2, FBXO32, FGFR2, H3-5, NSG1, IFT25, SVIP, DAB2, WDR54, TP73, TOPBP1, CC2D1A, FZD9, ARID1A, ATG101, TMED2, TAF8, HTT, TMED7, TGFBR2, RELA, LYN, UBXN8, ZNF280C, RGP1, PRAME, AKR1B1, CCDC22, RANBP10, EEF1D, MRPL48, GOPC, SORL1, SEMA4A, MAGOHB, OTUD7B, PLXNB2, SEMA4F, CDK7, TRIM56, ARHGAP4, BCLAF1, ARID1B, IFT43, NR2F2, HDAC4, SF3B3, SRPK1, EHD3, MESP1, MAP4K4, MDM4, GFRA2, UBE2T, KANK2, FBXL19, ADAM22, PARP3, PRMT2, SMG6, PIR, BPTF, PAK1

Column: 41467_2025_59427_MOESM4_ESM.xlsx-GOBP_KOvWT-Unnamed_85
Genes (80): KLF2, TCEA1, RELN, KCNMA1, PINK1, CAMK1, OTUD7B, NSG1, GNB3, TRIP12, AKAP12, TMED1, CALM2, TAF7, SRSF10, MEF2D, COPG1, ZNF488, TSPAN14, RNF31, UCHL5, MAD2L2, LGI1, GAS6, TUBD1, CFAP206, LRRC14, QARS1, NPM1, POU6F2, FANCG, NR1D1, ESRRA, TP73, SF3B6, RILPL1, ACVR2A, HLA-DRB1, STK38, SEMA4G, POLE, LRCH1, UBXN7, PNMA1, MKKS, SMCR8, GPRC5B, RING1, RBM3, BMP2, BCLAF1, NIBAN2, TBC1D16, PTPRU, BCL3, TVP23B, VPS35L, HNRNPK, LSM3, IGF2R, RARG, WAS, CAPRIN1, RFC3, UBA1, NCOA6, COL5A1, BTG4, KIF26A, TNFAIP3, SEPTIN7, ARID1B, QRSL1, SIAH1, SEMA3E, TRAF3, SLC39A14, CSPG5, ABCD1, RPGR

Column: 41467_2025_59427_MOESM4_ESM.xlsx-GOBP_KOvWT-Unnamed_86
Genes (81): SMARCA2, TMED7, CRIM1, MOB1A, STK24, BDNF, FBXL17, ARRB1, PLEKHM2, HDAC5, MARCHF1, BMI1, ABL1, MRPL42, BMP2, GCNT2, ADD1, FRZB, ELAPOR2, TTI1, PDCD2, SYT7, PCGF6, RAB13, BMP7, CIDEC, KANK1, TFE3, POLR3G, TRIM39, GPNMB, DNER, SEC61B, AP4M1, AUTS2, RNF183, AKAP13, SPDYA, TEAD2, IRF5, MALSU1, ZNF224, SON, TM2D3, SMG1, CREBBP, VAV2, BTG4, MRPS6, UBE2K, TAOK2, DDX23, COL18A1, SGK1, ITM2C, RAPGEF2, ELP5, HSBP1, MYD88, SETD3, TRAF5, EHD3, DTX3L, RAP1GAP2, BCL3, WNK1, POLG, MAPT, L1CAM, IMPACT, VBP1, TNIP1, SEC24D, PRAME, SEMA3F, AP4B1, TCEA1, ARL5A, FANCF, NFKBIA, LSM2

Column: 41467_2025_59427_MOESM4_ESM.xlsx-GOBP_KOvWT-Unnamed_87
Genes (82): RFC5, MTPN, CEP290, NONO, YWHAE, SEC24C, HOXD10, PGK1, TAF6, WHRN, COPS8, UBXN4, KLHL22, SYNCRIP, NABP1, CREB1, FLNA, TLR3, LAMTOR5, E2F1, SEMA4D, PER1, H2BC13, ZNF221, AGO2, TRIM32, ELL, ERBB4, POU4F2, CAPRIN2, PELI3, CPE, SETD3, TRIM59, ARRB2, BMP2, NFKBIA, AKAP11, ARHGEF7, RIC1, MRPL43, NME2, DNMBP, PAX2, FUZ, PYROXD2, ARL5A, XAB2, MAP1LC3B, HAVCR2, N4BP2L2, NOVA1, AXIN1, DCLK1, PTPRU, TET1, TAF7, GRM2, RFC2, PLXNB3, MIB1, HNRNPD, SRSF1, MBD2, THSD4, CAMK1, DLG5, PRKRA, RASA1, RXRB, DAB2, CUL4A, CHTOP, PBX1, BSPRY, BRD7, ASAH2, SH3RF2, GAPDH, ACVR1B, PHGDH, HLA-DRB1

Column: 41467_2025_59427_MOESM4_ESM.xlsx-GOBP_KOvWT-Unnamed_88
Genes (81): STAT3, L1CAM, PINK1, TRIM74, UPF1, RPS20, KDM4B, DAP, PTPN23, H2BC15, WBP4, RAB8B, ZC3H10, BRWD3, SLC6A9, SYT7, TGFB1I1, KLHL20, APC2, MMS19, MARK4, DAB2, GLI3, EEF1E1, PAX6, PTK7, RGS10, RAPGEF1, AGRN, TNPO2, IGF2BP1, RAPGEF2, MAP3K12, ODR4, PPARG, SMARCA4, DDR2, LRP1, GNAQ, FGFR2, PTPRS, PIDD1, MET, PPP2CA, SPSB4, BDNF, PPT1, NSD1, PLXNB2, NUDCD3, HNRNPK, CIC, DAB2IP, CUX2, HNRNPA2B1, USP44, TLR6, MRPS5, CDK12, MYO1E, ADD2, THBS1, CNIH4, CDKN1A, ZNF460, MRPL3, TTLL3, POU6F2, ZNF224, NELL1, WWP2, BMP2, TFEB, RNF8, ANO6, SEMA4D, TENM1, USP14, TRIP6, RAPGEF6, EXTL3

Column: 41467_2025_59427_MOESM4_ESM.xlsx-GOBP_KOvWT-Unnamed_89
Genes (77): MARK3, SEMA4B, DESI1, RPS24, DARS1, GAPDH, MGRN1, RAB3GAP2, PCGF6, IGF2, WNK1, INTS13, HNRNPD, RNF4, SUMO1, BTG2, TRIM52, GRN, CEP89, CILK1, ARHGAP29, ERBB2, UBE2W, MYO1C, USP45, DTNBP1, BFAR, DAB2, UBA1, GPNMB, SPAG1, RPL17, UEVLD, NFIB, USP44, PUF60, LCP1, IFNGR1, BECN1, TAF6, PAX6, HDAC6, TRIM6, SIRT2, TMEM237, ERCC3, SAP18, CHMP1B, CDC42, RAPGEF2, RNASEL, TRA2A, H2BC11, RELN, RBM4, GIT1, FGFR1, TCF20, PARP3, EIF3E, ERCC6, FOSL2, UTP4, TIMM23, PHF5A, NEDD4, PINK1, DCLK1, DAB2IP, BCAR3, FBH1, FGF18, GPAA1, PHC1, PPARG, GLI2, TNFAIP1

Column: 41467_2025_59427_MOESM4_ESM.xlsx-GOBP_KOvWT-Unnamed_90
Genes (77): HDAC4, CPAP, TRA2A, CNTN1, ROCK1, MFAP1, RNF5, MRPL44, PARP9, CHST8, HTT, APBB1, TRIP13, NR1D1, PAX6, TCTN2, TIMM21, SH3PXD2B, RFC3, MAGEF1, FARSB, MYO1C, APOL2, EHD3, ARHGEF7, NADK, NXN, TENM1, LAMB1, PNCK, MED16, ARHGEF6, AGO2, MPHOSPH10, PIP4P1, ABCD4, AXIN1, TAOK2, FRZB, RXRA, MDM4, POLR1G, RAD23A, RPGR, CHERP, PAX2, LIMA1, NR1H2, UBOX5, ARHGAP27, PLXNB2, CDKN1A, PLXNB3, MBD2, SLCO3A1, CDK12, HROB, PRKAG2, ARHGEF2, SIAH1, LAMTOR2, TARBP1, RALY, SETDB1, NUP133, NOD1, PPM1F, WNK2, MECP2, FNIP2, RNF31, SMARCA5, GAK, PDE10A, VIM, CASP8, CDKN1B

Column: 41467_2025_59427_MOESM4_ESM.xlsx-GOBP_KOvWT-Unnamed_91
Genes (76): STAT3, TMED2, CASP10, AP3S2, TRIM9, MGAT5, CHPT1, TRIP6, CDKN1A, CDC42, HMGA1, FOXK2, CNTNAP1, SNRNP48, MAPK3, RARG, IFT70A, ERCC2, NMNAT2, NOVA1, CANT1, RAD23A, NCOA6, MRPL50, PML, RNF103, GBP2, MARK2, GLI3, SH3BP1, PAX2, ALOX5, REL, PLCB1, SDK1, SEMA4C, CBX3, TULP3, PKN3, FGF18, COMMD1, PLXNB3, ARHGEF7, BAZ1A, ADCY1, ZCCHC4, CITED2, RGP1, GNAQ, NCOR2, STUB1, HEYL, RALY, RFC2, PTPRM, BCL3, LBH, HOOK2, NLRC4, BRD4, MBD2, HDAC5, ZNRF1, LCP1, STRADB, MNAT1, PLXNB1, CNTN1, ZDHHC17, HOXD3, ING2, RAB1A, TNIP1, VAMP8, SNRPB2, ARRB1

Column: 41467_2025_59427_MOESM4_ESM.xlsx-GOBP_KOvWT-Unnamed_92
Genes (75): SNCA, EIF3C, NT5C3A, HOXD4, PLCB1, GNB5, HSPD1, WDR43, MRPS9, SNRPB2, TBX1, MYO5B, TRIM52, FLNA, THBS1, ZP3, BRCA1, HSF1, AXIN2, CASP3, MINK1, TRIP13, HDAC2, FOXK1, ZNF71, SEMA4F, COPZ1, BMPR2, FZR1, LYN, CNTN2, UBE2S, CDK12, VPS37C, NUMA1, CCDC88C, CEP83, TRIM37, TRIM39, RBMX, RAB3GAP2, ETFA, KLHL20, TMED1, NOVA2, ASAP1, PLXNB2, TOP3A, SIRT2, AXL, PMP22, SGSM1, CNTN1, TP73, RNF103, CHMP1B, AP3S1, MBD2, GCFC2, HNRNPA1, L1CAM, PARP9, DAB2IP, HNRNPD, LMNA, ARHGEF11, NLRC4, PAK1, PTPRJ, MAP3K3, CDKN1B, UCHL5, MELTF, NFATC2, SHH

Column: 41467_2025_59427_MOESM4_ESM.xlsx-GOBP_KOvWT-Unnamed_93
Genes (76): RELN, NOP53, TMED7, ARTN, RAD9A, SMARCD3, BMP7, LSM14A, MIEN1, PLEKHG3, PTPRK, NKD1, CDK12, HEY1, PPT1, CRLF3, SPIRE2, TRIM2, HYLS1, MED17, MET, SEMA4G, IFT57, PPP2R5C, TARBP1, PRAME, NOS2, TRAPPC6A, GLMN, HNRNPA1, ATP6AP2, NOD1, PTPA, MAST4, ERCC6, BMPR2, MAP3K10, FOXN4, RGS10, UBE2T, DDR2, SMC1A, NTN1, FBH1, CUL4A, RGL1, WWP2, SARS1, OTULIN, ARRB2, BRCA1, TIMM23, HECTD1, PLXNB1, RBM6, CEP43, HNRNPC, SRSF10, RIPPLY2, DNM2, HNRNPA2B1, USP45, SRPK2, F10, SHANK3, CDK2AP1, NPM1, PTK2B, AMBRA1, GCFC2, REPS2, ZNF219, LRP8, DLG5, PLXNB2, MED22

Column: 41467_2025_59427_MOESM4_ESM.xlsx-GOBP_KOvWT-Unnamed_94
Genes (74): PRMT5, PLXNB1, VPS13B, C1QBP, FLT4, MAST3, TNKS2, MYD88, DCLK1, HSPA1A, SMARCA5, EEF1D, TANK, ARL4A, DLG4, TFPT, UPF1, KRAS, CEP83, BBS10, BTG2, MKRN2, PTK2B, TGFB1I1, FOXN3, ABCD1, RELA, HOXD3, TP53I11, VPS37D, PTPRK, RBM41, L1CAM, EIF3D, GPNMB, TRIM32, PTRH2, PKN1, SHANK1, OCIAD1, TARDBP, RARB, AMOTL2, ANGPT1, EIF3E, GCNA, HINFP, AGRN, SATB1, HEYL, PTPRH, SRSF10, PPARG, SASH1, WDR24, CDK18, CRB2, GLI2, UBE2W, AXIN2, FGD1, SIRT2, CEP162, MAP4K4, HNRNPA0, MNAT1, UBXN7, DAB2IP, CEP43, BBS5, CAPRIN2, TNFAIP1, DDR2, FSTL3

Column: 41467_2025_59427_MOESM4_ESM.xlsx-GOBP_KOvWT-Unnamed_95
Genes (68): HDAC6, NUTF2, BCLAF1, CALM1, CD34, GLRX2, SRC, NEMF, MAPRE3, CDKN2D, SPTY2D1, ARHGEF10, RAB11A, PAK4, TRIOBP, ELOC, TRIM44, SEMA4D, PI4KB, ARL5A, BAIAP2, SPIRE1, HIP1R, NF2, DOCK7, MIB2, PAX6, TP73, POLR3K, CCNYL1, CENPF, GNB5, PHF8, NUP133, MALT1, CCDC22, RPGR, ITCH, SHOC1, RELA, ZNF215, MRRF, PPT1, MAST2, RASIP1, SMARCA2, CEBPB, BUD13, MGAT5, LIMS1, CDKN1A, EBAG9, AKR1B1, MARCHF8, TOPORS, TGFB1, REXO4, SUFU, UBE2N, SF3A1, NKD2, HEYL, CTTN, BCAR1, PPARG, FOXM1, CEP41, STUB1

Column: 41467_2025_59427_MOESM4_ESM.xlsx-GOBP_KOvWT-Unnamed_96
Genes (69): LRP12, CDK14, MAST1, CEP68, SLC25A33, CGREF1, SETD4, PLEKHG4, MALT1, NFKB2, ZNF71, MAP3K3, PKD2, GET4, DDB2, RELN, PJA2, TPP2, TERF1, AMOTL1, CFAP298, DMTN, LIMK2, CALM2, TGFBR2, PNMA2, PNMA1, PRAME, PTPRG, OCIAD2, MRPS33, SMG1, CCDC66, CEP290, NCBP2, HNRNPA3, NOP53, DLG4, MED12, HDAC6, NEK4, PPARA, FRZB, RGL1, MBD5, HDAC8, FKBP1A, NPC1, UNC119, TIMM21, RNF157, PER1, RBMX, S100B, PLCB1, PICK1, HNRNPC, TNFAIP3, VIM, AGRN, ZNF117, HDAC2, DUSP19, SMARCD3, ZNF248, NTF3, PSMC6, SMARCA4, NEDD9

Column: 41467_2025_59427_MOESM4_ESM.xlsx-GOBP_KOvWT-Unnamed_97
Genes (66): CDC20B, MLXIPL, PPIL3, PTPRJ, GAS6, SLC25A33, ITGB1, NPM1, HSF1, CIBAR1, PPIL1, GCNT2, SF3B3, RAB8B, PITPNM1, WIF1, HEG1, LAMA1, CSPG5, ZCCHC4, FLNA, DDB1, TRIM4, PAK1, CENPF, MRPS31, MAP3K1, WDR48, PLEKHG1, ZNF219, RFFL, TRIP12, CRLF3, IFI16, LRP12, DAB2IP, HLA-DRB1, ZNF124, CSRNP1, AGRN, ING4, EDRF1, CDK16, FGD5, GSN, MYH9, PTGES3L, SMC1A, RNF2, PKD1, APC2, RWDD3, TNFAIP3, PPARA, PRKAG2, UBE2O, VPS37B, FRZB, PER1, NEDD4, TRIM32, AXL, NEK6, FGFR2, POU4F2, PABPC4

Column: 41467_2025_59427_MOESM4_ESM.xlsx-GOBP_KOvWT-Unnamed_98
Genes (64): UCHL5, MCM3AP, CECR2, ZNF587B, SIPA1, PTPRU, SUMO1, GPC1, RAB10, DDB1, DTX3L, E2F1, APOL2, SH3BP4, RNF169, EIF3C, MYD88, SHH, PLCB1, SMARCD3, SF3B5, MRPL58, PLK1, SASH1, CSNK1A1, FGD6, COPZ1, PKN1, STUB1, HIP1, MDM4, VEGFC, PTK2B, ARHGEF12, MESP1, AKTIP, RBMX, RNGTT, NIFK, OFD1, DCHS1, GPKOW, NEDD4, CEP89, CKS1B, PTPRK, BMP2, UFC1, PTPRJ, ERBB4, ABCC6, SOD1, MCM7, NR1H2, NPM1, LRP5, MAPT, SNX10, PPARG, ZNF219, RAB13, ING5, DMTN, ZNF213

Column: 41467_2025_59427_MOESM4_ESM.xlsx-GOBP_KOvWT-Unnamed_99
Genes (62): DAB2IP, MRPS21, VHL, BCAR1, PKD2, EIF3D, ZHX2, GPKOW, STAT3, FRA10AC1, YEATS2, SRC, UBA1, NELL1, ARHGEF17, ZNF599, PTN, UBE2K, MYRF, ZNF697, TIMM23, WASL, CHN1, ZNF215, RANBP9, TFPT, RNF20, ABLIM2, TAOK2, FLT1, LEPROTL1, SF3B3, B3GALT2, LIMS1, FBH1, RARG, ELOC, GON4L, PSMA5, TNK1, CDC5L, USP44, GDI1, SP100, ERCC3, MELTF, CRBN, RRBP1, ARRB1, VAMP2, ARHGEF2, BRD4, REXO4, ING2, PLXNB1, PPP1R9B, ARL4A, MAP4K4, PTPN13, NSMCE4A, ACTR3, IGF2BP1

Column: 41467_2025_59427_MOESM4_ESM.xlsx-GOBP_KOvWT-Unnamed_100
Genes (62): FASTK, ATP6V0E2, PCMTD1, HSBP1, CTTN, TTC28, HIPK2, HSPA1A, NTF3, RPS15A, MPND, RPTOR, RNF26, RERG, SPSB4, LRCH4, DDX54, XAB2, SF3B3, RNF183, MINK1, PAK1, ACVR2A, SHROOM3, LAMB2, ZNF212, PFDN6, CDC5L, ERCC6, KIAA0753, STK17A, NDUFA13, MIEF2, ACTR2, EIF2AK3, PKD2, JDP2, MCM8, AMIGO1, GDPD5, TAOK2, SETD3, ZNF350, MCTP1, SAP18, SPAG9, ZNF37A, DENND1A, NR1H3, ARF5, DDB2, BAIAP2, CRLF3, TRIP12, PSMA3, TRIM32, GPC3, MAP3K3, HEY1, HIPK1, LAMTOR2, AXIN1

Column: 41467_2025_59427_MOESM4_ESM.xlsx-GOBP_KOvWT-Unnamed_101
Genes (58): MYRF, HUWE1, LAMTOR3, VAMP2, TET1, SLCO3A1, FRZB, POU4F2, ERBB2, STAT3, MED10, GMNN, CCNT2, CNTN1, PSMA4, ATP6AP2, NES, HIPK3, SHANK1, RPRD2, ADAM22, MKKS, ZNF213, POC1A, WIPI1, SOD1, PRAME, USP20, STK17B, SHPRH, HNRNPC, UBE2K, APBB1, EIF2AK2, DOT1L, SYNE3, RPL14, AHNAK, DDB1, GHR, ELL, PML, LRP12, KANK2, YEATS2, RPS3A, GDI2, PTN, NUP50, HIRIP3, IKBKE, VPS37C, LDB1, SETD7, ING4, PHF5A, DCAF12, SEMA4A

Column: 41467_2025_59427_MOESM4_ESM.xlsx-GOBP_KOvWT-Unnamed_102
Genes (57): TRIM62, ARHGAP1, ATN1, TRIM71, IKBKG, CNTN2, SDK2, JAK1, TFIP11, SF3B3, VMP1, CITED1, BECN1, PDCL3, EIF4E, VPS37D, DAB2IP, GPC1, VHL, FABP3, MAPK1, CDK16, RPL13, ZNF66, MTA1, DMTN, ZNF697, BRAF, STING1, BCOR, ACVR1B, FBXL17, CITED2, ZFAT, LAMTOR5, SNCA, MYDGF, RAB1A, PAX6, PTS, ASH2L, KIN, ARAP1, MFAP1, PICK1, RNF8, FLNA, PSMA1, SIPA1L3, NEURL1, ZBTB21, HIPK2, ING5, IFT140, TIMM21, XAB2, KARS1

Column: 41467_2025_59427_MOESM4_ESM.xlsx-GOBP_KOvWT-Unnamed_103
Genes (59): CLN5, PRMT6, PHF5A, MIB2, SNCA, TRIM6, S1PR2, IGF2BP3, NSMCE4A, DYNLL1, CITED2, SPEG, UNG, ZNF350, LRP1, PRKRA, RELA, ERCC6, PTK2B, NEUROG3, WWP2, TRIM37, NOCT, NEMF, FGFR2, DAB2IP, LOXL3, CHM, ARHGEF2, UBN1, SPTY2D1, MCM10, ZBTB21, MRPS6, TRIM35, RNF10, KLK14, TRIM71, RAD23A, STK17A, F10, PTK6, AXIN2, ARHGAP4, MFF, PARP9, LIMS1, NOVA1, PINK1, CDC123, TEAD1, CFAP263, UBQLN2, FLT4, TRIM63, TTLL3, PHACTR4, TADA3, ZNF212

Column: 41467_2025_59427_MOESM4_ESM.xlsx-GOBP_KOvWT-Unnamed_104
Genes (56): SLCO3A1, LRSAM1, ITCH, COPZ1, HIP1R, RELN, BRCA1, RXRB, AKTIP, GCNT2, SRC, NOVA2, BHLHE40, PIK3CD, GMIP, WWOX, PCNT, PDCD2, MRPL43, RPL15, RTKN2, STK17B, TRIM38, RORA, ZHX1, NR2C2, MAP4K2, LIMS1, LPCAT3, PRIMPOL, NSD1, FLOT1, BCLAF1, AHR, USP20, LAMB1, MFAP1, AXIN2, UNC93B1, VPS37C, SH2B2, S100B, ROBO2, SEMA4D, DPY30, WDR6, DYNLT3, ARF5, AKR1B1, CAPZA1, BRD7, SYNE1, MCM4, DCLK1, PSMA2, TEAD2

Column: 41467_2025_59427_MOESM4_ESM.xlsx-GOBP_KOvWT-Unnamed_105
Genes (55): SIRT2, RPL17, PTPN18, FMN2, HNRNPA2B1, ZBTB22, HNRNPD, LRP8, SEMA4B, CRLF3, PARD3B, SORBS1, AP2A1, VPS37D, LRRC8A, CNOT12, ZNF738, CHURC1, PNMA2, NSD1, H2BC9, CFAP20, CCNYL1, RAD23A, PARK7, RAB1A, PTPRJ, RECQL4, FLNB, TAOK2, GCNT2, TRIM74, FKBP1A, PPP2R5C, ZNF695, DNAAF19, STX19, TCF12, ANXA1, SEZ6L, SMPD4, CAPZA2, CLK3, GET1, RXRA, RNF208, MESP1, IL10RA, TRIM32, TCF20, DACH1, NOVA1, MRPS5, RBMS1, MAN1B1

Column: 41467_2025_59427_MOESM4_ESM.xlsx-GOBP_KOvWT-Unnamed_106
Genes (54): ANGPT1, MIS12, WIPI1, PJA2, NOVA2, UNC93B1, STX3, PTPRK, VHL, SOD1, RAC1, PER1, TET2, DARS1, POLD3, NPM1, FBH1, RPL19, SALL1, SULF1, MAP4K4, BRCA1, APBA1, VPS37B, TENM1, SPRY4, ZNF446, STAT3, ZNF598, COQ8B, ADAMTS8, SREBF2, RAB1B, PCLO, DNASE2, NSD1, FLNA, CCNT2, ZNF536, ARNT2, UCHL3, AURKA, FMN2, IL18R1, SRPK1, RBM41, NEDD4, SIPA1, STRADB, IGF1R, TENT4A, ARL4A, SIRT2, CDK2AP1

Column: 41467_2025_59427_MOESM4_ESM.xlsx-GOBP_KOvWT-Unnamed_107
Genes (54): MINK1, VAV2, WDR26, CAPZB, SNX33, PINK1, NOS1, BRD7, DMTN, GMNN, PCGF6, PKN1, WASL, GNPTG, ERCC3, STX19, SRSF10, EMD, EPPK1, GTF2IRD1, STAT3, SCIMP, RWDD1, VPS37B, CDKN3, TET1, BASP1, RECQL5, TTC3, WAS, TOPORS, SEMA4C, DAB2IP, NRSN2, RELN, PRAME, UCHL5, SIRT2, KRAS, MBTPS2, BUD13, ZNF202, MAGEF1, APBB1, SYNE2, BABAM1, HNRNPA2B1, SVIP, CTTN, NCOR2, DDX19B, DNASE1, GIT2, NR3C2

Column: 41467_2025_59427_MOESM4_ESM.xlsx-GOBP_KOvWT-Unnamed_108
Genes (53): RIPPLY2, CAMK1, GATC, PJA2, LRP2, AP2A2, SORL1, DAB2IP, HSPA1A, TRIP13, ZNF469, PAX6, DERL3, SLX4, IRF1, PPIL3, TRIP12, WDR35, COX7B, RPTOR, SH2D3A, TRIM39, KLK14, USH1C, KLF10, LAMB2, TOPORS, EP300, NAB2, TTI1, VEGFC, ZNF257, TBL1X, ARRB1, RAB1B, VHL, MCM2, BMP2, GSN, MAPK15, HEATR5A, BAZ1B, PITX3, RPL17, TARDBP, ARHGAP4, MED16, ZMYM3, SCMH1, RBM41, SARS1, TNIP1, KDM4B

Column: 41467_2025_59427_MOESM4_ESM.xlsx-GOBP_KOvWT-Unnamed_109
Genes (54): MTA1, ARRB2, SPHK1, UCHL3, BAZ1B, LAMTOR5, DDB1, AP4M1, LAMB1, STK17A, IFT43, ZNF568, SEPTIN2, WWP2, POLB, PHF19, DERL2, BUD13, RMC1, SORBS1, MED15, SAMD1, UNC5CL, RIPOR2, RARB, NOP53, ROBO1, CDK6, PJA2, WNT7B, PACS2, RBMX, ZNF221, LDB1, KLF11, MDK, PRAG1, KATNB1, HDAC6, TCF7L1, RBMS1, TSPAN33, STUB1, BRD7, WARS2, ARHGEF9, TRIM39, ZNF684, SP100, GSN, BRD4, KLF2, ZBTB21, MCM2

Column: 41467_2025_59427_MOESM4_ESM.xlsx-GOBP_KOvWT-Unnamed_110
Genes (50): CHMP1B, ZNF100, CHD7, UTP3, BRCA1, POLD1, DDB1, SCRN1, RORA, PPARG, FRA10AC1, TRAK1, TMBIM4, ZNF253, SULF1, BRD7, DAB2IP, SIRT2, TLE2, PPP1R15A, TRAF7, ARNT2, ZNF441, TMEM70, SHISA5, TRIM38, AKTIP, GRIN1, MBD2, GARS1, PEX2, TPCN1, STK24, PPIL3, MYLK3, PIDD1, PARG, NDUFA13, SEMA4F, PACS2, ING2, LAMB1, AMBRA1, HNRNPH3, MED18, STX10, STK17B, MBD1, PEX5, CTTNBP2NL

Column: 41467_2025_59427_MOESM4_ESM.xlsx-GOBP_KOvWT-Unnamed_111
Genes (49): TAF9B, TNIP1, NSMCE4A, MUL1, SULF2, CHMP1B, TNFAIP1, RILPL1, GGA2, HDAC6, TDG, STAT3, BAIAP2, TMEM59, NAP1L3, SLC2A1, ZNF341, PIAS3, SHH, SH2D3C, ZNF492, PPARA, PAX2, ADD2, CDK4, TMEM64, ATP8A2, SDHAF2, CDC123, IGF1R, TLE1, WNT9A, RNF4, ZMYM6, GLI3, TRIM32, RBMX, CARM1, KRT10, TRAF4, PICK1, SEMA4G, PSMA5, ING2, DOT1L, GBF1, MRRF, ZBTB22, NPM1

Column: 41467_2025_59427_MOESM4_ESM.xlsx-GOBP_KOvWT-Unnamed_112
Genes (50): MED17, WNK1, S100B, SCLT1, GNL3, LAMTOR5, NFYA, POU4F2, FBXW11, ZNF440, ASCC3, RNF5, RNASEL, NAP1L2, PIK3C3, ELP5, STX10, TRAF3, NELL1, PLXND1, RPGR, TICAM1, BNC2, SULF2, PINK1, GAN, ASAH2, EFEMP1, RNF144B, JRKL, DNER, AXIN2, HSPD1, SORL1, DRG1, MAPRE3, AXIN1, APLN, INCENP, ZNF599, GGA1, SIN3B, ZNF224, STK10, NEURL1, HPF1, MLST8, TYMS, ZNF460, FRA10AC1

Column: 41467_2025_59427_MOESM4_ESM.xlsx-GOBP_KOvWT-Unnamed_113
Genes (48): RUNDC3A, COPS2, NAP1L1, TP53I13, GMNN, MDK, PPP2R5C, PMS1, ZBTB39, EPG5, KIF26A, RPL22L1, NEDD4, ACVR2A, VLDLR, STK11, PSMA3, RNF157, MYO18A, TRAK2, AXIN2, TRAF5, USP19, MMP15, SUMO1, GLI2, MEIS2, JDP2, NR1H2, POU4F2, GSN, CAND2, SEPTIN7, UFC1, UNG, SPIN3, MED22, NUFIP1, ARHGEF2, TSPAN14, SCMH1, NELL1, RAB11A, CHMP7, RPL17, ZBTB38, GGA3, TRIM35

Column: 41467_2025_59427_MOESM4_ESM.xlsx-GOBP_KOvWT-Unnamed_114
Genes (48): PSMB7, DYNLL1, FRMD1, ABCE1, ATF7IP2, TRIM6, PDCD5, TMED2, CILK1, GGA2, LRWD1, MRPS33, SVBP, AXL, HOXD10, MAD2L2, GRIN1, SH3RF2, EFEMP1, ARF5, CDKN2D, NEDD4, MLST8, KIF1C, PSMA4, PKD2, MYO1C, ARHGEF1, FMNL3, TGFBR2, PDZRN3, MED21, WNK2, ARID5A, MBD2, HEYL, UTP4, PDCD2, ZNF345, FST, ZNF446, KANK2, ATP13A2, PHF8, CAND1, PIGK, RECQL4, SIN3A

Column: 41467_2025_59427_MOESM4_ESM.xlsx-GOBP_KOvWT-Unnamed_115
Genes (46): PINK1, PICK1, ARHGEF2, TRAF4, ARID5B, PER1, PSMA1, SLC8A3, GGA1, ZNF580, RAB24, ONECUT1, BCAR1, NEURL1, PCGF6, ATG4D, MAPK11, ZBTB38, NEK2, BECN1, STAT3, MED12, NME1, TET3, FURIN, IKBKG, TRIM38, TMED2, RPL26L1, TMED1, ARHGDIG, RNF2, ZNF598, NELL1, PI4KA, POLD3, TRIM4, FOXRED2, FCHO1, SP100, MID2, EMILIN2, TRIM39, ZNF202, PKD1, MBD4

Column: 41467_2025_59427_MOESM4_ESM.xlsx-GOBP_KOvWT-Unnamed_116
Genes (45): PSMA2, LMAN1, PTPN2, KCTD1, FAM20C, HDAC4, NEURL1, TFPT, FRMD6, MAPT, SF3B3, RAB1A, BCOR, TMED7, RAB29, MEGF8, COPS8, INCENP, ZNF582, PARK7, TRIM32, RRBP1, MYO1C, TGFBR3, AXL, MAP3K5, TRIM5, UBE2E1, TOPBP1, CHD7, MYDGF, PURA, ROBO1, MEIS1, TTLL3, MGME1, STAT3, NR1H3, PDZD11, AP3S2, CTSH, ZNRF1, PIM3, RARB, NELL1

Column: 41467_2025_59427_MOESM4_ESM.xlsx-GOBP_KOvWT-Unnamed_117
Genes (42): RAPGEF2, ERCC6, ABCD1, MAP3K9, HINFP, NPM1, ADGRL1, IKBKE, PHACTR1, MN1, RSF1, CLU, TFPT, KIF1B, MAP3K13, ZNF350, SGK3, SGK1, PPARG, CACNG7, FZR1, PITX3, SHH, FOXP2, WWP2, ASXL2, TRIM2, TRIM52, TSPAN33, CPAP, LRG1, CHMP7, STX5, NR1H2, UFM1, PTPN2, RAB1B, DOK3, UNC93B1, HSF1, IRF2BPL, CEP43

Column: 41467_2025_59427_MOESM4_ESM.xlsx-GOBP_KOvWT-Unnamed_118
Genes (42): POLN, MGRN1, MYORG, STX19, BCAS3, RAC1, TRIM32, AP3S1, SATB1, MBD2, CHST4, RECQL5, KCNH2, REPS2, WDR26, CDK14, DOK4, GGA3, CAMK1, PSMB5, NFIB, FOXP1, ZNF385A, MAPRE3, GRINA, TRIM68, VPS4B, STX3, CARM1, LMF2, IRF1, CHD3, RPS15A, HINFP, PPARA, IFT70A, SHH, HIPK2, HEY1, ARHGEF5, STK11, NEK3

Column: 41467_2025_59427_MOESM4_ESM.xlsx-GOBP_KOvWT-Unnamed_119
Genes (42): RAB24, LIMS1, CDK16, KAT6A, RAPGEF2, PTK2B, PHLPP1, PPARG, PMP22, SAP30, ZNF33A, KIF1A, BCAR1, MAP3K5, NPM1, ADAM8, STAT3, ING4, MED10, MAD2L2, MGMT, TMEM223, HECTD1, PLEKHG3, RAB1B, ASAP1, ELOC, ZNF441, SLX4, RELA, GAS6, HSPD1, SESN2, ASXL2, RNF38, POMK, BOK, PLAGL1, JAGN1, PLCB1, FOXA2, VPS4B

Column: 41467_2025_59427_MOESM4_ESM.xlsx-GOBP_KOvWT-Unnamed_120
Genes (39): CLUH, RNF8, MINAR1, RAB18, MDK, PHF5A, IKBKG, NFIA, CAMK1, POLD1, MAP2K1, RAB29, RFC5, LMF1, MTA1, NEDD8, SGMS1, ARHGEF2, USH1C, BRD7, PIAS3, PURA, ING5, MAP3K12, ARL5A, DAB2IP, ASCC1, SGK1, MAF, TIMELESS, AMBRA1, HYLS1, PCMTD1, PPARG, RIC1, ROR1, SF3B5, SNCA, SUN2

Column: 41467_2025_59427_MOESM4_ESM.xlsx-GOBP_KOvWT-Unnamed_121
Genes (38): OS9, CEP162, S100A4, EXOSC6, SHPRH, RNF20, TDG, ZNF219, NR1H3, MNT, HEATR3, UPF1, RNF7, TEAD1, CENPW, RNASEL, RUBCN, ZNF433, NEDD8, AKAP5, ITGA5, HDAC6, MORC3, NFIB, MDGA1, AKAP3, TRIM32, VPS13C, FGFR1, KHDRBS1, HUWE1, MAP2K1, IL10RA, EEF1E1, ZNF682, ANXA1, SMPD1, ING2

Column: 41467_2025_59427_MOESM4_ESM.xlsx-GOBP_KOvWT-Unnamed_122
Genes (38): VPS13D, CDKL5, BOC, SF3B3, ZBTB38, GSK3B, CRLF3, CTDP1, AP3M1, STX5, DMTN, PSMB1, ZNF212, CARD16, CEP41, PHYHIP, GBF1, CDK5R2, NCOA1, CUX2, GTF2H2, SQSTM1, JAGN1, CMTM6, RPS15A, POLD2, CBL, AMBRA1, TRIM62, FGD1, SHPRH, HINT1, WWP2, DNAI3, VGLL4, H2AC6, NOTCH1, GAS6

Column: 41467_2025_59427_MOESM4_ESM.xlsx-GOBP_KOvWT-Unnamed_123
Genes (38): E2F3, PLAAT1, RFC3, FOXA2, SMG1, NCOA2, POU4F2, RXRA, RNF7, MESD, STAT3, DTX3L, KANK2, SPHK1, SUFU, SEPTIN9, MUL1, SHC1, MYT1, MYRF, PKN3, DYRK1A, NEUROG3, ZSWIM8, CFAP298, ZNF675, CCDC66, HDAC9, TRIM63, NT5M, PPIA, LIMS1, DDR2, ANGPT1, DNER, EXOSC9, GNAI1, APTX

Column: 41467_2025_59427_MOESM4_ESM.xlsx-GOBP_KOvWT-Unnamed_124
Genes (35): STX3, VPS13B, CAND2, FOXP2, TM9SF4, JCAD, NPAS1, MBD4, VMP1, RELA, NEDD8, TSC2, LMTK3, PRAME, CUX1, ZNF672, CEBPA, DTX3L, TP53INP2, RALB, BMPR2, EXOC7, ZNF695, DACT1, NIFK, MINK1, KARS1, DAB2IP, GTF2H5, NEUROG3, CBL, EXOSC8, SREBF1, HINFP, ZNF280C

Column: 41467_2025_59427_MOESM4_ESM.xlsx-GOBP_KOvWT-Unnamed_125
Genes (36): WNT8A, RAB10, FOXP1, RNF41, DYRK1B, THBS1, APC2, AKTIP, ZNF646, NCOA6, HDAC6, HEYL, RPL14, MAST2, SRC, HINFP, RNF4, CACNG4, FOXD2, NSD1, ANKRD17, TBL1X, ARAP3, STYXL1, HSPA1A, RNF208, KIAA0753, KMT2D, CAND1, TET1, RORA, FOXO1, PPP2CA, WDR12, NPM1, MID1IP1

Column: 41467_2025_59427_MOESM4_ESM.xlsx-GOBP_KOvWT-Unnamed_126
Genes (35): LAMTOR5, NCOA6, RPL13, PEX2, NPM1, MAST1, STX10, ASCC3, LRP8, YY1AP1, MGMT, RFC2, CENPF, GLIS2, HIP1R, POC1A, VPS13B, SHC1, ZNRF3, CHST8, DYNLL1, PLAAT3, RNF5, DLX2, TICRR, HMG20A, SAP30, FSTL3, PAK1, AURKA, LMTK2, FRMD5, PTHLH, MYRFL, HSF1

Column: 41467_2025_59427_MOESM4_ESM.xlsx-GOBP_KOvWT-Unnamed_127
Genes (36): CNBP, PEX2, IGF2BP3, GGA2, HTR2B, RIC1, PSMB7, UCHL3, ZNF469, AHR, NCOA3, NFIB, HIPK2, PRP4K, FLNA, DCAF11, MAF, MAZ, USP45, RNF2, SBNO2, APAF1, MAD2L2, ARAP3, RHOC, OS9, ERC1, ADAM15, RANBP9, CAMKK1, RAB13, PDPR, RASD2, DLX4, BCLAF1, ZNF331

Column: 41467_2025_59427_MOESM4_ESM.xlsx-GOBP_KOvWT-Unnamed_128
Genes (36): TCF12, EMC6, RFFL, GCNT2, STAT3, COMMD1, PLEKHA7, RPL15, VRK1, KMT2C, PRKAG2, HMGN5, TAF6, NTS, UTP11, ATXN1, PAK1, ZNF676, RAD52, MARVELD3, HDAC6, GGA1, ZNF488, FGD5, CORT, ZNF572, BAZ1B, PEX1, APBB1, SCAF8, RAB18, ZNRF1, NFIC, TOPORS, HGS, NAP1L1

Column: 41467_2025_59427_MOESM4_ESM.xlsx-GOBP_KOvWT-Unnamed_129
Genes (34): TARDBP, PIK3CD, CSF1, AGER, RAD50, NOC3L, EPCAM, ZSWIM8, KIF2A, VRK3, TEAD2, EXOSC3, PAK1, GGA3, GAK, XPO7, PCNT, ZNF433, DCAF12, PJA2, ZNF219, SMC1A, GPNMB, PML, SALL1, TFE3, NOTCH1, RAB3GAP2, TBL1X, AGA, MAZ, VPS13B, SYP, DEAF1

Column: 41467_2025_59427_MOESM4_ESM.xlsx-GOBP_KOvWT-Unnamed_130
Genes (36): ZNF337, CFAP20, ZNF425, PLAGL1, WNT11, LCMT1, PAX6, FKBP1A, NAB2, EP300, SEPTIN9, PRSS12, PSMB5, FRZB, RELN, PALLD, NOP53, IL18, ZNF675, VIPAS39, SAMD1, RBBP6, INAVA, FOXO6, DDB2, NCOA2, RPL17, HK1, UBQLN2, LRWD1, RAD51, SH3BP1, HTRA2, SPIDR, CDC25B, SGK3

Column: 41467_2025_59427_MOESM4_ESM.xlsx-GOBP_KOvWT-Unnamed_131
Genes (36): HINFP, SGK1, DDB1, TAF9B, GFRA1, LIMS1, EXOSC1, TOPORS, CENPE, TET2, RBSN, TRIM32, FOXO3, TRIM48, MAP4K4, SUDS3, UBQLN2, SORL1, FHIP1A, INO80C, COPG1, GORASP1, CRBN, ERCC3, HECTD1, GPNMB, RTN4, NSD1, CHN1, MAP3K5, FBLN1, RPTOR, ERN1, PRMT5, ERBB4, PDCD5

Column: 41467_2025_59427_MOESM4_ESM.xlsx-GOBP_KOvWT-Unnamed_132
Genes (36): NAV1, TNC, TGIF2, AP3B2, TRIM49, PEX6, FHIP1B, RPA3, HSPA1A, MTA1, PAK4, RPL17, RPL19, GARS1, REXO4, PITX3, KANK1, TICRR, SIPA1, CCNE1, TRAF7, GSN, NEUROD2, MEF2D, PDS5B, CSNK1A1, ZNF672, FASTK, NME2, ZNF423, ERBB4, PLEKHG4B, VPS45, RAB18, NPAS1, LMNA

Column: 41467_2025_59427_MOESM4_ESM.xlsx-GOBP_KOvWT-Unnamed_133
Genes (33): FBXL19, GNA12, TFEB, ZBTB18, GRN, PPP2R5D, SHARPIN, ZNF572, ZNF224, VHL, NTF3, MLST8, BRD4, KCNH2, ERCC1, ZNRF3, DNM1, RNF144B, RBM39, MNS1, CENPF, RAB3GAP2, MAP3K1, DDB2, RORA, CDKN3, DGKQ, MARVELD3, RAD52, RTN4, FOXO1, KHDRBS1, SEPTIN2

Column: 41467_2025_59427_MOESM4_ESM.xlsx-GOBP_KOvWT-Unnamed_134
Genes (34): IRAK1, STING1, ARHGEF7, ERBB2, AHR, GAN, MBD1, GMNN, TET1, CSNK1A1, TRIM43, EPN1, IKBKE, TMUB1, RFFL, WWOX, NAV2, HDAC2, KMT2D, GLIS1, ZNF345, VIPAS39, DDB1, SCIN, RNGTT, TSSK6, MAP2K3, RAB24, E2F1, POLE2, SMAD2, RAD50, BAZ1A, OS9

Column: 41467_2025_59427_MOESM4_ESM.xlsx-GOBP_KOvWT-Unnamed_135
Genes (34): ZNF598, NR1H2, DNM2, OSR2, NAB2, GFRA2, CAPZA1, HSPA8, JAK1, RAD51, TNIK, MAPK1, KIN, MGAT3, GLRX2, WWP2, VPS45, GALNT2, CHMP7, ZNF582, IGFBP6, PARK7, PTK2B, PAX6, ERCC2, PSMB1, FBXL17, GBF1, SF3B3, MAP4K4, TRIM44, GLIS2, ATG101, INO80D

Column: 41467_2025_59427_MOESM4_ESM.xlsx-GOBP_KOvWT-Unnamed_136
Genes (34): SORL1, SCLT1, PAK4, EPN2, FBXL18, CRBN, CSNK1G2, SMAD4, ROCK1, MARVELD3, PDZRN3, MBD2, MAP2K1, RNF169, KRT10, PTK2B, SLC9A1, RAB1A, TRIP13, BAZ1B, RAB29, ECT2, SH3BP4, ATN1, DLX4, CAPZA2, CDX2, SLC25A16, CLU, MAP4K2, ERCC3, PODXL, RAN, REXO4

Column: 41467_2025_59427_MOESM4_ESM.xlsx-GOBP_KOvWT-Unnamed_137
Genes (33): ZBTB21, RPA3, MCF2, FGF5, S1PR2, SEMA3C, E2F3, SIRT2, ERCC6, DNM2, MCM3AP, TRIM56, HIPK1, SBNO2, NR1H2, WWP2, EVL, SPHK1, RAB11A, PCID2, SMAD4, PLXNA2, SHC1, RNF26, MVB12B, STAT3, FLNA, CSNK1G1, NSMCE4A, VAMP8, CBX5, RAB1B, SPAG1

Column: 41467_2025_59427_MOESM4_ESM.xlsx-GOBP_KOvWT-Unnamed_138
Genes (32): ARL4A, RAPGEF5, ERCC1, SREBF2, ATXN1, APBA1, GCFC2, SEMA3D, HIPK3, FBXL16, TGFB1, TSPAN14, NOP53, EFEMP1, STX5, MBD2, FNIP2, AHR, ZSWIM8, ANKRD49, NIBAN2, SMYD2, KMT2B, VHL, RNF31, MIB2, SEPTIN7, STRADB, DAB2IP, VPS4B, BRSK1, IRF3

Column: 41467_2025_59427_MOESM4_ESM.xlsx-GOBP_KOvWT-Unnamed_139
Genes (33): TP53I11, FBXL14, NR1H3, STAT3, FGF8, MYO9B, MED31, HSPA1A, DACH1, SPTSSA, CENPS, PTP4A3, IRF7, VMP1, PLXNA1, POLE2, MINK1, PAX2, TRIM52, HTT, TNIP1, MET, MAZ, SRC, FBXW11, MAPK3, BRSK2, PRAME, POU2F1, FBXL17, NEK6, GNMT, HEATR5A

Column: 41467_2025_59427_MOESM4_ESM.xlsx-GOBP_KOvWT-Unnamed_140
Genes (31): TGFBR2, NEDD9, DAB2IP, SNCA, SH2B3, HMGN5, FOXO6, SHANK3, CAV1, RGMA, IGFBP6, TNKS, SALL1, SETBP1, ZKSCAN8, PML, DYRK1A, LRRC7, SEMA3G, HIPK2, POU4F2, WWP2, STING1, NOP53, STX3, RBBP6, PTPN13, TGFB1, CEP63, NOVA1, MARCHF1

Column: 41467_2025_59427_MOESM4_ESM.xlsx-GOBP_KOvWT-Unnamed_141
Genes (31): MAPT, UBE2I, HINFP, PML, TNFRSF10B, E2F7, MGRN1, SCMH1, DYRK1B, EXOC4, MBIP, TBX1, FGF9, CUL4A, MIEF2, CREB1, NR1H3, NPM1, PLXNA4, RAN, CREBL2, NEDD9, TBL1X, HNRNPA2B1, HIPK2, TMEM59, MED22, SHANK2, STK33, ZNF516, TTLL3

Column: 41467_2025_59427_MOESM4_ESM.xlsx-GOBP_KOvWT-Unnamed_142
Genes (31): BMP7, STUB1, ITCH, IRF2, NOP53, EXOC3, CDKN2D, HIPK2, GRK3, RIC1, HDAC4, PLXNA3, CENPS, ZNF568, MORF4L1, COL3A1, CBX3, MIB1, RNF38, CPAP, INCENP, WWP2, NEXN, FOXO3, SMYD2, DCAF11, TOX3, ANGPT1, PPP1R15A, FITM2, ZNF326

Column: 41467_2025_59427_MOESM4_ESM.xlsx-GOBP_KOvWT-Unnamed_143
Genes (29): NPAS1, PITX3, FGD1, ZNF117, ZBTB16, POU4F2, PICK1, MBTPS2, PLIN3, ZKSCAN2, MAF1, CGREF1, PSMC6, KAT6A, USP16, SH3RF3, PRR5L, PRPS1, SEMA4D, MFHAS1, ANGPT1, RFFL, TOX2, CD164, GRK2, STK17A, RNF8, HEYL, IFT70A

Column: 41467_2025_59427_MOESM4_ESM.xlsx-GOBP_KOvWT-Unnamed_144
Genes (28): GRK5, SEMA3E, ZBTB17, FOXO1, DOT1L, LIMK2, RNF130, NEDD8, CEBPA, PIK3C3, MAD2L2, ZNF566, RNF26, NONO, MED21, PHF5A, NLGN2, INO80C, JKAMP, CUL4A, FAM20C, CDC42, ZBTB39, QPCT, DAB2, ZNF425, HYLS1, NPM1
